Paper: PMC7020384
Source: Rummagene, which extracts columns of genes from supplementary tables. Genes are given as human symbols even where the study used another organism, and not in the table's order.

Column: 13287_2020_1577_MOESM11_ESM.docx-1-Gene
Caption: age, 24–53 years. The characteristics of patients and HDs were listed in Additional file **11**  Additional file 11: Supplementary information. The details associated with Additional Figure Legends and Additional Tables were listed
Genes (5): ADIPOQ, BGLAP, RUNX2, SOX9, ACAN
